Paper: PMC5608761
Gene lists read by software from the paper's tables and supplementary files (Rummagene). Names were converted to human gene symbols, whatever the organism studied; row order is not kept.

Column: 41537_2017_Article_37.nxml--Gene
Caption: be referred to using their EAAT designation throughout the review to ensure clarity. Table **1**  Glutamate transporter family nomenclatureSLC1A2SLC1A3SLC1A1SLC1A6SLC1A7
Genes (5): SLC1A3, SLC1A2, SLC1A6, SLC1A1, SLC1A7
